Paper: PMC7263675
Gene lists read by software from the paper's tables and supplementary files (Rummagene). Names were converted to human gene symbols, whatever the organism studied; row order is not kept.

Column: 2057.nxml--Human_ortholog
Caption: gene encoding calmodulin, and regulators of proteasome assembly, mRNA polyadenylation, and cell cycle progression (**Table 1**)  Twelve mutant alleles with the lowest score from a Synthetic Genetic Array (SGA) with temperature sensitive gene mutants overexpressing CSE4. Listed are the top twelve conditional alleles of essential genes that displayed SDL when CSE4 is expressed from a galactose-inducible promoter (Au et al. 2020). Shown are the mutant allele, SGA score as the epsilon value calculated as previously in (Costanzo et al. 2010; Costanzo et al. 2016) with a negative value indicating a defect in growth, human ortholog (https://yeastmine.yeastgenome.org/yeastmine), and gene ontology (GO) annotation (https://www.yeastgenome.org/)CDC7DBF4PIGLCDC23CALML3/5HNRNPA2B1PSMB11
Genes (6): CDC23, CDC7, DBF4, HNRNPA2B1, PIGL, PSMB11
